Source: Rummagene, which extracts columns of genes from supplementary tables. Genes are given as human symbols even where the study used another organism, and not in the table's order.

Genes (5): SMARCA4, PBRM1, SMARCC1, ARID1A, SMARCA2
Column: 41467_2022_34348_MOESM3_ESM.xlsx-sFig_3-Unnamed_6

Paper: PMC9637158
